Paper: PMC11255903
Gene lists read by software from the paper's tables and supplementary files (Rummagene). Names were converted to human gene symbols, whatever the organism studied; row order is not kept.

Column: mmc3.xlsx-下丘脑List_of_all_the_DEGs_detecte-Unnamed_1
Genes (726): ABCA1, ABCA4, ABCA8, ABHD8, ABI3BP, ACTA2, ACTG2, ACYP1, ADA, ADAM33, ADAMTS17, ADAMTSL1, ADAMTSL3, ADAMTSL5, ADCK5, ADGRA2, ADGRD1, ADGRV1, ADIPOQ, ADIRF, ADRB1, AGBL4, AGPAT3, AKAIN1, AKAP12, AKR1B10, ALDH1A1, ALDH1A2, ALDH1A3, ALDOC, ALG12, ALPK2, ALPK3, ALS2CL, ANGPT2, ANKRD24, ANKRD29, ANO4, ANXA11, ANXA8L1, APOLD1, AQP1, ARHGAP19, ARHGAP28, ARHGAP6, ARMH4, ARSG, ARSI, ASB9, ASCL1, ASPNAT, ATP1B1, ATP6V1G3, B3GALT5, B3GNT5, BACE2, BAG2, BAIAP2, BARD1, BARX2, BBS12, BGLAP, BHLHE23, BICC1, BMP3, BMP4, BTN1A1, C17orf58, C1QL1, C1QL3, C1QTNF5, C1S, C5orf34, C6orf89, C7, CA13, CA9, CACNA2D1, CACNG2, CACNG3, CADPS, CALB2, CALCA, CALCR, CAMKK1, CAMTA1, CAPN6, CASR, CAV1, CBLN2, CCBE1, CCDC107, CCDC3, CCDC69, CCK, CCKBR, CCN2, CCN4, CCNA1, CCNJL, CCNO, CCR5, CD200, CD40, CD55, CD99, CDH12, CDH15, CDK1, CDKN1C, CDON, CEBPZOS, CECR2, CENPT, CFAP54, CFAP70, CFAP73, CFTR, CGA, CGNL1, CHAD, CHDH, CHRDL1, CHRM2, CHRM4, CHRNA2, CHRNB3, CHST14, CILP, CIMIP4, CISH, CKMT1B, CLDN1, CLEC3B, CLUL1, CMYA5, CNGA2, COL13A1, COL15A1, COL1A2, COL24A1, COL28A1, COL3A1, COL4A5, COL4A6, COL5A1, COL6A1, COL6A2, COL6A3, COL7A1, COPS3, CORO6, CPED1, CPLX2, CPXM1, CPXM2, CRABP2, CRIP1, CRISPLD1, CRISPLD2, CRYM, CSPG4, CSTPP1, CTBP2, CTHRC1, CTSG, CXCL12, CYBRD1, CYP11A1, CYP24A1, CYP27C1, CYP4V2, DAB2, DBX2, DCBLD1, DCDC2, DCN, DDR2, DEPTOR, DES, DEXI, DHCR24, DHRS11, DHRSX, DHX35, DKK2, DMC1, DNAAF2, DNAH5, DNAH9, DNAJC12, DRC7, DSCC1, DSP, DUSP5, ECM2, ECRG4, EDA2R, EDN2, EFCAB12, EFEMP1, EFHD2, EGR1, EGR2, ELN, ELOVL6, EMILIN1, ENC1, ENO2, ENO4, ENTPD2, EPB41L1, EPN3, EPS8L3, ERMP1, ESM1, ESRRG, ESYT3, ETNPPL, EXOC3L1, EXTL1, EYA4, EZR, F13A1, FAAP24, FADS6, FAM107A, FAM107B, FAM110A, FBLN1, FBLN2, FBLN7, FBXL13, FBXO2, FCRL4, FGF12, FGF18, FGF5, FGFBP2, FGFR4, FGL2, FHAD1, FHL1, FIBIN, FIGNL1, FILIP1, FKBP11, FKBP5, FKBP9, FMO3, FNDC5, FOS, FOSL2, FOXC2, FOXL1, FOXP1, FREM1, FREM2, FRMD4B, FRMD6, FST, FSTL3, FZD4, G0S2, GABRG2, GADL1, GASK1B, GBX2, GCM2, GDA, GDF10, GDF11, GEM, GFI1B, GFPT2, GHRH, GJA9, GJB6, GJD2, GLDN, GLI1, GLI3, GLIPR2, GLP1R, GLRX, GMPR2, GOT1, GPX7, GRAP2, GREB1L, GRIA4, GRIN3A, GRP, GSTA3, GSX1, GYG2, GYPC, H1-0, H3C10, HAPLN4, HAS3, HAUS1, HBA1, HBE1, HCN2, HCRT, HDC, HEPH, HES5, HHATL, HINT3, HMCN1, HMGCLL1, HNMT, HORMAD1, HPCA, HPGDS, HPX, HS3ST3B1, HSPB1, HSPB9, ID2, IFITM10, IGF1R, IGF2, IGF2BP2, IGFBP1, IGFBP4, IGFBP5, IGSF10, IHH, IL17REL, IL1RAP, IL34, INA, INPP5J, INSIG1, INTS9, IP6K3, ISLR, ISM1, ISYNA1, ITGA4, ITGBL1, ITIH2, ITPKA, ITPR3, KALRN, KAZALD1, KCNA1, KCNAB2, KCNC1, KCNH2, KCNIP1, KCNK18, KCNK2, KCNK4, KCNQ5, KCNS1, KDELR3, KEL, KIFBP, KIRREL1, KLHL1, KLHL40, KNL1, KNSTRN, KRT24, KRT80, LAMA1, LAMB1, LCA5L, LDLRAD3, LGI2, LHFPL3, LHX1, LHX2, LHX5, LMCD1, LMO7, LMOD1, LMX1B, LOX, LPAR6, LRFN3, LRP2, LRP4, LRRC46, LRRC8B, LTBP1, LTBP2, LTK, LUM, LUZP1, LY86, LYPD6B, MAEL, MANEAL, MAP1LC3A, MAP2K6, MAP7D2, MASTL, MATN2, MBL2, MCF2L, MCM2, MDH1, MEF2C, METRN, MGARP, MGST3, MICAL2, MME, MMP2, MNS1, MOG, MOXD1, MPND, MPP1, MPZ, MRC1, MSRB3, MSTN, MSX1, MTHFD2L, MXRA5, MXRA7, MXRA8, MYADML2, MYH11, MYH7, MYL9, MYO1B, MYOCD, MYOF, N4BP2, NBL1, NEB, NEFH, NEFL, NEFM, NEU4, NEURL1B, NFATC1, NGFR, NHERF4, NHLH1, NKIRAS1, NMRAL1, NMRK2, NMU, NPAS2, NR2E1, NRG1, NRN1L, NSF, NSG2, NSUN7, NTN4, NTNG2, NTS, NXPE3, OAF, OGN, OLFML3, ORMDL3, OSR1, OTOGL, OTOS, P2RY4, P3H3, PALLD, PAMR1, PANX2, PAPPA, PATJ, PCBP3, PDE3A, PDE5A, PDE6B, PDLIM7, PDZRN3, PHF10, PHLDA1, PHYHD1, PI15, PIDD1, PIK3AP1, PITHD1, PITX2, PKD2, PKP2, PLA2G3, PLA2R1, PLB1, PLCH2, PLTP, PMP22, PODN, POMC, POU6F2, PPEF1, PPP1R1B, PRDM12, PRDM16, PRDM6, PRELP, PRL, PRPH, PRPS2, PRRX1, PRSS23, PTGDS, PTGER2, PTGS1, PTGS2, PUSL1, PVALB, QPCT, RARRES1, RASD1, RASGRP1, RASSF9, RBP3, RBPMS2, RECK, REDIC1, REELD1, RELL1, RELL2, RELN, RFESD, RFLNA, RFT1, RFX2, RHAG, RHOJ, RLN3, RPE65, RREB1, RSPO1, RSPO3, S100A6, SALL4, SARDH, SCGN, SCN1A, SCN1B, SCRT2, SCUBE2, SDR42E2, SEC14L3, SEC16B, SEMA3E, SEPTIN4, SERPINB2, SERPINF1, SETD4, SFRP2, SGPP2, SH3GL2, SHISA2, SIRPA, SIX1, SKA1, SLC12A1, SLC13A3, SLC13A5, SLC16A12, SLC16A5, SLC20A1, SLC22A3, SLC25A19, SLC25A34, SLC26A1, SLC26A4, SLC26A5, SLC26A7, SLC2A10, SLC30A3, SLC35F4, SLC38A6, SLC39A8, SLC47A2, SLC4A1, SLC4A11, SLC5A5, SLC5A6, SLC6A13, SLC6A4, SLC7A10, SLC7A11, SLC9A2, SLCO1C1, SLCO2A1, SMCO3, SMIM5, SMOC2, SNAI2, SNAP25, SNCG, SNPH, SNTA1, SOCS1, SOX18, SOX6, SPAG5, SPARCL1, SPATA18, SPIRE2, SPON2, SPRING1, SPRY3, SPTSSB, SRL, SSPN, SSTR3, ST6GALNAC2, STAP2, STARD10, STARD13, STC1, STMN2, STOM, STRA6, STX11, SULT4A1, SVEP1, SYNC, SYNE3, SYNGR1, SYNJ2, SYNM, SYT10, SYT12, SYT2, TAF10, TAFA2, TBC1D7, TBX15, TBX2, TCF7L1, TECRL, TEKT2, TEKT3, TEX14, TGFBI, THSD4, THY1, TIAM2, TIFA, TIMM13, TIPARP, TLR3, TMEM100, TMEM200B, TMEM26, TMEM37, TMEM43, TMEM9, TMPRSS4, TMPRSS5, TNC, TNFAIP2, TNFRSF11B, TNMD, TP53INP1, TPD52L1, TPH2, TPTE, TRABD2B, TRAF5, TRIM47, TRNP1, TRPC3, TRPC6, TRPM3, TSHR, TSHZ2, TSKU, TSNAXIP1, TSPAN18, TSPAN6, TTBK2, TTC29, TTC34, TTR, TUBA4A, TUNAR, TXNRD1, TYMP, UCN3, UMAD1, UPP2, USP43, UTS2R, VAMP1, VCL, VEGFD, VGLL3, VILL, VIM, VIP, VPS36, VSIG10L, VSTM2A, WDR31, WDR90, WFDC1, WIF1, WIPF3, WNK4, WNT5A, WNT5B, WNT6, WWTR1, XAF1, XK, YAP1, YPEL4, ZDHHC13, ZIC1, ZIC2, ZIC3, ZIC4, ZIC5
